Paper: PMC3391197
Gene lists read by software from the paper's tables and supplementary files (Rummagene). Names were converted to human gene symbols, whatever the organism studied; row order is not kept.

Column: pone.0039652.pdf-3-Unnamed_3
Genes (11): ATM, GAA, GGCT, GGT1, GLS, GLYAT, GUCY2C, ITGA2B, MPG, QPCT, TSHZ1
